Gene lists read by software from the paper's tables and supplementary files (Rummagene). Names were converted to human gene symbols, whatever the organism studied; row order is not kept.

Genes (6): BAG6, C6orf47, CLIC1, GPANK1, MSH5, PRB3
Column: FSN3-13-e70591.nxml-TABLE_1-Genotypes; FSN3-13-e70591.nxml-TABLE_2-Genotypes; FSN3-13-e70591.nxml-TABLE_3-Genotype; FSN3-13-e70591.nxml-TABLE_4-Genotypes; FSN3-13-e70591.nxml-TABLE_5-Genotypes; and 1 more

Paper: PMC12257132
